Source: Rummagene, which extracts columns of genes from supplementary tables. Genes are given as human symbols even where the study used another organism, and not in the table's order.

Genes (8): C5, C7, C12orf57, C3, C4A, C9, C6, C2
Column: jcm-08-01826.nxml--Level
Caption: The details of the ResUNet architecture are further illustrated in Figure 5 and **Table 1**  The architecture of a 31-layer ResUNetC1ResC2C3C4C5C6C7UpsamplingC8C9C10CONV

Paper: PMC6912675
